Paper: PMC10042326 (part 4 of 4)
Source: Rummagene, which extracts columns of genes from supplementary tables. Genes are given as human symbols even where the study used another organism, and not in the table's order.

Column: Table_14.XLSX-ER-UPR-S14_Table_ER_UPR_and_autophagy_gene_signatures_induced_by_drugs_and_NUAK1_knockdown
Caption: that were upregulated in the glomerulopathies, while neratinib increased only 9 genes or 10% (**Supplementary Table S14**)  Click here for additional data file
Genes (35): BCL2, CALR, CREB3L2, DDIT3, DDOST, DNAJA1, DNAJB1, DNAJB2, DNAJC3, EDEM1, GFPT1, HERPUD1, HSP90B1, HSPA1A, HSPA5, HSPA8, HSPH1, HYOU1, KDELR3, MAGT1, MANF, NR3C1, P4HB, PDIA3, PDIA4, PDIA6, PPP1R15A, RPN2, SEC24D, SEC63, SEL1L, SSR4, TRAM1, UBQLN2, XBP1

Column: Table_14.XLSX-ER-UPR-Unnamed_1
Caption: that were upregulated in the glomerulopathies, while neratinib increased only 9 genes or 10% (**Supplementary Table S14**)  Click here for additional data file
Genes (28): DDIT3, DNAJA1, DNAJB1, DNAJB2, DNAJC3, EDEM1, GFPT1, HERPUD1, HSP90B1, HSPA1A, HSPA4L, HSPA5, HSPA8, HSPH1, HYOU1, MAGT1, MANF, MAP1LC3B, NANS, PDIA3, PDIA4, PDIA6, PPP1R15A, RRBP1, SEC13, SEL1L, STIP1, XBP1

Column: Table_14.XLSX-ER-UPR-Unnamed_2
Caption: that were upregulated in the glomerulopathies, while neratinib increased only 9 genes or 10% (**Supplementary Table S14**)  Click here for additional data file
Genes (12): CREB3L2, DNAJB1, HSP90B1, HSPA5, HSPA8, HSPH1, HYOU1, PDIA3, SEC31A, SSR4, TUSC3, XBP1

Column: Table_14.XLSX-ER-UPR-Unnamed_3
Caption: that were upregulated in the glomerulopathies, while neratinib increased only 9 genes or 10% (**Supplementary Table S14**)  Click here for additional data file
Genes (11): DDIT3, DNAJA1, DNAJB1, DNAJB2, GFPT1, HSPA4L, HSPA5, HSPH1, MAP1LC3B, PPP1R15A, XBP1

Column: Table_14.XLSX-ER-UPR-Unnamed_4
Caption: that were upregulated in the glomerulopathies, while neratinib increased only 9 genes or 10% (**Supplementary Table S14**)  Click here for additional data file
Genes (11): DDIT3, DNAJA1, DNAJB1, HERPUD1, HSPA1A, HSPA4L, HSPA8, HSPH1, INSIG1, PPP1R15A, XBP1

Column: Table_14.XLSX-ER-UPR-Unnamed_5
Caption: that were upregulated in the glomerulopathies, while neratinib increased only 9 genes or 10% (**Supplementary Table S14**)  Click here for additional data file
Genes (9): ATP6V0D1, DDIT3, ERP29, GFPT1, HERPUD1, HSPA1A, INSIG1, MAP1LC3B, XBP1

Column: Table_14.XLSX-ER-UPR-Unnamed_6
Caption: that were upregulated in the glomerulopathies, while neratinib increased only 9 genes or 10% (**Supplementary Table S14**)  Click here for additional data file
Genes (9): COPB2, COPE, GFPT1, GMPPA, PLAA, SEC13, SEC24D, SSR2, XBP1

Column: Table_14.XLSX-ER-UPR-Unnamed_7
Caption: that were upregulated in the glomerulopathies, while neratinib increased only 9 genes or 10% (**Supplementary Table S14**)  Click here for additional data file
Genes (13): BET1, DDIT3, DERL2, DNAJC3, FKBP14, GFPT1, HSP90B1, MANF, NR3C1, PDIA4, PGM3, SEC24D, XBP1

Column: Table_14.XLSX-Autophagy-S14_Table_ER_UPR_and_autophagy_gene_signatures_induced_by_drugs_and_NUAK1_knockdown
Caption: that were upregulated in the glomerulopathies, while neratinib increased only 9 genes or 10% (**Supplementary Table S14**)  Click here for additional data file
Genes (8): BCL2, CLU, HMOX1, IRF8, PIK3C2B, PSAP, UCHL1, XBP1

Column: Table_14.XLSX-Autophagy-Unnamed_1
Caption: that were upregulated in the glomerulopathies, while neratinib increased only 9 genes or 10% (**Supplementary Table S14**)  Click here for additional data file
Genes (8): CLU, GABARAPL1, HMOX1, KRAS, MAP1LC3B, PIK3R3, RRAGC, SQSTM1

Column: Table_14.XLSX-Autophagy-Unnamed_2
Caption: that were upregulated in the glomerulopathies, while neratinib increased only 9 genes or 10% (**Supplementary Table S14**)  Click here for additional data file
Genes (11): ATP6V0D1, CTSD, HMOX1, LAMP2, MAP1LC3B, PSAP, RRAGC, SESN1, SQSTM1, UCHL1, XBP1

Column: Table_14.XLSX-Autophagy-Unnamed_3
Caption: that were upregulated in the glomerulopathies, while neratinib increased only 9 genes or 10% (**Supplementary Table S14**)  Click here for additional data file
Genes (5): CLU, GABARAPL1, HMOX1, PIK3R3, XBP1

Column: Table_14.XLSX-Autophagy-Unnamed_4
Caption: that were upregulated in the glomerulopathies, while neratinib increased only 9 genes or 10% (**Supplementary Table S14**)  Click here for additional data file
Genes (7): ATP6V1D, HMOX1, MAP1LC3B, MCOLN1, PLK2, SPTLC2, XBP1
